Paper: PMC13795106 (part 1 of 2)
Gene lists read by software from the paper's tables and supplementary files (Rummagene). Names were converted to human gene symbols, whatever the organism studied; row order is not kept.

Column: IID3-14-e70625-s004.xlsx-Table3-PTRT
Genes (970): GPER1, FDFT1, FFAR4, GLI2, CPA3, HTR3A, AKT3, GRM7, FABP3, ADRA1A, SMS, PGR, PDE4B, ZAP70, DAGLA, SHC1, CHEK2, CXCR1, PTGER3, PDE3A, WDR5, NFKB1, CDC25A, TYK2, NR4A1, HMOX1, AKR1B10, GDA, RARS1, ERN1, GRK3, PSEN1, GHRL, ADORA2A, P2RY1, ACE, CDK6, PAM, PRF1, ANPEP, PDYN, SIRT2, CNR2, ADORA3, TGM2, MMP8, CASP3, CSK, GSK3B, SPSB2, PARP1, PTPN11, DRD5, PDE6A, SLC8A1, MPO, CTNNB1, JUN, MAPT, PDE5A, LYPLA2, TMIGD3, SLC6A11, AHR, JAK1, FTO, MDM2, BRD2, ELANE, BAD, MDM4, SSTR2, EHMT1, PLEC, SSTR1, MAP2K1, CHEK1, IRAK4, HDAC10, SLC5A7, GABRR1, TUBB1, PTGIR, ICAM1, PRMT1, ADH1C, SHBG, CES1, MALT1, PPP1CC, BRD4, DYRK1B, NPC1L1, POLA1, SELP, PYGM, HSPA5, CPN1, VCP, KCNN2, CYP1A2, RARB, CTSA, GSTP1, IL1B, SSTR4, SLC6A2, BHMT, MAPK3, USP13, SLC18A2, NAAA, PARP15, FABP5, HRH2, INMT, P2RX1, MAPK9, PTPN22, MGLL, FGF2, MMP14, NFE2L2, BCL2, FAP, PLK4, CYP24A1, S1PR3, HCAR2, MME, CD38, NR1I2, BHMT2, HTT, RBP4, MAOA, MMEL1, GSTM2, PIM1, ASNS, CALCRL, SYK, ESRRA, THRA, HDAC8, LIPE, LYN, SLC10A2, KDM1A, WEE1, GUSB, NUDT1, HRH3, CDK5, FURIN, CDK9, CA13, HDAC6, PI4KB, HTR1A, TMPRSS11D, SMARCA4, GPBAR1, ADRA2B, TTK, OGT, NPFFR2, CACNA1B, IMPDH2, CDK8, CA1, APEX1, PTGS1, BCL2A1, FUCA1, PLK1, LDHB, SLC37A4, PTPRS, P2RY6, GALR1, RAF1, TERT, PDF, NAE1, ADRA1B, ADRB2, EPHX2, NMUR2, MAP3K8, HGFAC, GZMB, ALOX5, PPP1CA, CA2, GPR35, TNKS2, KCNN3, KCNK9, AURKA, ADRB1, NOX1, PARG, RHOA, EZR, PPM1B, TRPV1, CYP17A1, MMP2, PRSS3, ADAM17, PI4KA, BRD3, CARM1, DGAT1, RPS6KA2, HPSE, MAPK14, NOS2, SLC29A1, AMY1A, GCGR, FPR2, PIK3CG, TRPM8, PTGDR2, GLUL, BCL2L1, GPR119, MMP17, PTGER2, TLR9, APP, GAA, SLC6A4, PRKCD, TBK1, PTPN7, FGFR3, F2, FLT4, TTR, CALM1, AKT1, KIF11, MTNR1B, SLC28A2, LYPLA1, GRM8, GABRA1, CPT1A, KCNMA1, S1PR1, CHRM1, PRKCG, CHRM4, GCK, HTR6, CPA1, IMPDH1, PTK6, TOP1, LCK, KDM4D, CHRM5, MMP1, CXCL8, AVPR1A, NPY5R, CYP11B2, EGLN3, SCD, RNASE2, CA6, NR1H3, MAPK1, OPRM1, SLC7A5, NR4A2, PDE1C, AGTR1, DRD4, PTPN2, EIF2AK3, DRD2, DRD1, HTR5A, LDHA, CAMK2D, GRK1, SLC16A1, PTGFR, KCNK2, IKBKB, PTGES, CXCR2, NGFR, FHIT, GABRA5, GRM3, SLC15A1, TNF, ALB, CDC42, TYMS, NEU4, LGALS8, CELA1, CSNK2A1, PDPK1, PLAU, GRIK3, TDO2, AURKB, CBX7, BBOX1, GBA1, KYNU, CAMK2B, ALDH1A1, HTR2A, YES1, NOX4, CCR2, ALDH2, ALOX5AP, MAPK8, ADORA2B, PLG, VDR, HAO1, HSD11B1, SPHK2, ADH1B, FGF1, CASP7, ERAP2, DHFR, BIRC3, MPG, CA5B, MAP3K14, HSP90B1, PDE4A, TPSAB1, P2RY4, HIF1A, GSR, TRHR, KDM4C, HSD17B1, PRKCQ, EDNRB, PRMT3, RORA, GLP1R, MAP3K7, FABP2, CYP51A1, CTSH, OAT, HMGCR, MPI, TRPA1, LIMK2, SQLE, DDR2, INSR, NPFFR1, PTK2, HRAS, PDE3B, PPP5C, KIT, PTPN1, CD81, OPRD1, IL6, GSTK1, CPB1, SORT1, OGA, GABBR1, PREP, AKR1B1, IARS1, MAP2K7, GHSR, XPNPEP1, GLO1, CACNA1H, BMP1, CASP6, NR3C2, NTRK2, SLC22A12, PIM2, TNFRSF10A, CEL, NPC1, CASP1, PSMB8, CAPN1, AOC3, PSMB5, SUV39H1, ERBB2, GRM2, CYP2C19, CCR5, EPHX1, DUSP1, NOS1, PTAFR, NEK2, GPR139, PDE7A, RARG, HSD11B2, DDR1, HPGDS, CXCR4, CRHR1, STAT3, LNPEP, TMPRSS6, HDAC5, HDAC11, TOP2A, PTPN6, ERCC5, RXRG, HK1, GRIK2, GALR2, F3, AKR1C2, GAPDH, HEXB, EIF2AK2, BIRC2, NR0B2, ITGA4, PRKCZ, ITK, CA7, ROS1, S1PR5, MCL1, MCHR1, RXRB, FASN, CTSF, PTK2B, ECE1, FEN1, FAAH, CDC7, ADK, CACNA1C, DUSP3, DAO, SRD5A1, XIAP, PRKACA, NAT1, AMD1, JAK3, NR1I3, CYP2D6, PHF8, PTGER1, THRB, PLA2G4A, CHRM3, DOT1L, HCRTR2, JAK2, IKBKE, CDA, PLA2G2A, LTA4H, TYR, CSNK1G1, MLNR, PDE4C, FLT1, LRRK2, LSS, SETDB1, STAT6, EZH2, GFPT1, SCN5A, G6PD, PTP4A3, PDGFRB, ICMT, ACLY, GAK, SIRT3, RET, IGF1R, CTSB, AVPR2, NR3C1, SI, LGALS4, HLA-A, TK1, NTSR1, CHRM2, PRKCE, KMT2A, FGFR2, PCSK6, EGFR, DNMT3B, IL2, UGT2B7, ADRB3, SETD7, GRM1, HDAC4, AKR1C3, SSTR5, GLI1, CTRB1, DNMT1, PDE1B, GLRA2, P2RY11, SLC16A3, HTR2B, HDAC2, CMA1, EBP, PIK3CB, DPP7, ATAD2, KCNH2, SRM, ABL1, FYN, EPHB4, CYP26A1, AKT2, DHCR7, SLC22A6, DPP8, NAMPT, MAOB, CHRNA4, MGAM, NTSR2, KDM2A, ADH4, ADRA2C, SLC5A1, VEGFA, EIF4A1, MTNR1A, GCLC, GCG, KDM6B, CCR1, PPARD, KMO, CYP2C9, TBXA2R, CYP19A1, HTR4, EHMT2, GNRHR, CXCR3, MMP3, CNR1, GRK6, NR1H4, LPAR2, ST6GAL1, BRAF, LIMK1, PGD, ODC1, GRB2, RNASE1, PDE6D, AKR1C1, MC4R, BTK, TSPO, KCNN1, NTRK3, RAC1, CDK4, HRH4, CTSK, CDC45, AR, PTGS2, SERPINA6, ABAT, AKR1A1, PRKCA, PRKDC, MAPK11, SLC2A1, MMP13, CDK1, PDE2A, PTPRF, PBRM1, KDM3A, PLAA, EP300, CTSV, MAP2K2, PIK3R1, MMP12, TIE1, PDE4D, XPNPEP2, NR1H2, MC3R, CA12, HDAC1, XDH, ROCK2, MTAP, TYMP, HSPA1A, CTSG, CTSE, PTGDR, DRD3, GRIA4, ARG1, NEK6, KISS1R, GRIK5, HNF4A, FGFR4, SCN9A, CES2, ADRA1D, CSF1R, KDM4A, CSNK1D, HCRTR1, TAAR1, PDE10A, CDK2, IDH1, MELK, KLKB1, S1PR4, SLC27A1, GPR4, SLC1A2, CTSS, PPP2R5A, AHCY, POLB, BCAT2, GRK2, DYRK1A, FABP4, EDNRA, KDR, DPYD, AXL, GSTA1, TK2, ACE2, CTSC, DPP4, TUBB3, GRIA2, SIRT1, ATP2A1, MC1R, ESRRB, ADCY1, TACR1, SLC13A5, GGH, SSTR3, PYGL, MMP7, ALPL, NQO2, H1-0, PIM3, P2RX7, PRMT7, MYLK, HPGD, PTPRC, GSK3A, ALOX12, LTB4R, USP1, CA14, TDP1, PDK1, HPN, CCR3, TARS1, ABHD6, HTR1B, PLA2G6, CLK1, AKR1C4, LPAR5, CISD1, RORC, ABCG2, MLX, CHRNA7, SRD5A2, TACR2, CA9, RBBP9, DPP9, PIN1, ADRA2A, PPARG, CTSD, MIF, HDAC7, SLC9A1, TBXAS1, SLC6A13, GSTM1, ABCC1, BCHE, HSP90AB1, LGALS3, TGFBR1, CYP1B1, PTGER4, ACACB, GRM4, FOLH1, EGLN1, TLR4, HRH1, ABCC9, REN, ACP1, CSNK1A1, CA4, CCNA2, EPHA3, SLC6A3, RARA, OXTR, PDE8B, SMYD2, GRM6, MB, PGC, PIK3C2B, F10, SIGMAR1, SORD, NOS3, TRPV4, PCNA, STS, LGALS9, MTOR, GRM5, HSD17B3, CTSL, CCR8, P4HA1, SLC5A4, SLC6A9, NUAK1, OPRK1, PYGB, KDM5C, PDE9A, CASR, ALOX15, GYS1, USP10, F2RL1, PRKCH, LARS1, RPS6KA1, SCN1A, ADH7, CACNA2D1, DDO, PPARA, ADA, KDM4E, ADH1A, GLRA1, KAT2B, F9, P2RX3, SERPINE1, PFKFB3, RELA, FUT7, SLC1A1, PEPD, RPS6KB1, SLC5A2, MKNK1, MMP16, CYP27A1, SLC28A3, CDC25B, TNKS, PIK3CD, PIK3C2A, QPCT, COMT, DAPK1, RXRA, FLT3, PABPC1, NPY4R, F2R, PTPRA, MAPKAPK2, CSNK2A2, LIG1, MET, SMO, GIPR, FABP1, FGFR1, CASP2, CBR1, SLC1A3, RPS6KA3, DNM1, S1PR2, SRC, KCNA3, ABCB1, RORB, PARP10, S100B, CA5A, NTRK1, ALPG, HSP90AA1, HTR2C, CFTR, PGK1, FFAR1, GRIK1, HSPA8, TYRO3, ACKR3, HCK, SLC18A3, SPHK1, LAP3, KCNK3, CHUK, RNPEP, CA3, BMX, GSTA2, NQO1, HTR1D, PKN1, LPAR6, PARP2, MAPKAPK5, SETD2, CYP11B1, SLC6A12, CYP1A1, ATP12A, PNMT, EIF4E, TH, ALDH3A1, PIK3CA, P2RY2, ENPP2, PLA2G1B, OXER1, PPP2CA, MAPK10, ST14, ADCY10, CASP8, PRSS1, HEXA, CFD, NOTUM, SOAT1, ROCK1, GPR52, ACHE, ESR1, IDO1, GRIN2B, CCKBR, GRIA1, FGR, PDCD4, SCN10A, CBX4, TEK, KCNA5, MEN1, EZH1, MKNK2, DHODH, CHRND, ENPEP, ALK, HLA-DRB1, SLC33A1, HTR7, CYP3A4, SREBF2, HDAC3, MMP9, MAP4K4, GRK5, HPRT1, ESR2, SELE, BACE1, SHH, MST1R, OPRL1, PNP, PRCP, HSD17B2, FBP1, MPEG1, ATP1A1, ACVRL1, CPB2, TACR3, ADORA1, AGPAT2, PGF, KCNJ1, PAOX, YARS1, UTS2R, HK2, CYP26B1, CCNT1, CYP2A6, PLA2G7, SLCO1B1, CACNA1G, METAP1, SLC6A1, PLA2G4B, HLCS, FCER2, TPMT, MERTK, PAK1

Column: IID3-14-e70625-s004.xlsx-Table3-ATRT
Genes (955): ADH7, ASF1A, MC5R, SLC47A2, NR1I3, CES2, GRIA2, PTGFR, KDM2A, PIK3C2B, GRM5, HTR2C, CES1, RXRA, EPHA1, HTR1D, DDOST, PSMB5, GRK2, CSK, SIGMAR1, BAZ2B, PLAT, DNM1, DHCR7, SPHK2, PDE7A, EPHA6, ADH1C, BIRC2, GLRA1, PDE8B, CXCR2, BTK, NAAA, SUMO1, F7, AHR, FLT1, OPRM1, PTPRG, MAP3K19, CACNA1B, RPS6KA5, OPRK1, VEGFA, BACE2, PDE3A, DYRK1A, RORA, PIP4K2C, VDR, TYMS, MDM4, SLC5A1, MMP2, APP, HDAC2, PLK1, ADORA2A, CDC25B, GPR139, HDAC6, ALDH2, TRPA1, PSENEN, DRD3, LIMK2, PTGER1, KDM4B, SHBG, SRD5A2, MAPK14, CYP1A2, SYK, MAN2B1, AGPAT2, PIK3CG, FABP1, PTGDR, PRMT8, CLK2, SLC5A2, PAOX, KCNA3, PDE4A, PLAU, EGLN1, ADCY5, HRAS, FABP2, AMPD3, FASN, PIN1, HSD17B7, KDM4D, UGT2B7, LCT, ALOX12, TTK, PSEN1, NEK2, KCNJ1, GDA, LDHB, TRPV3, TYMP, CBR1, PABPC1, TLR9, LGALS4, RHOA, MAOB, VCAM1, VCP, KDM5C, PTPN6, RAF1, POLB, RXRB, PRKCD, PDE4B, S1PR1, CLK4, FLT3, CHEK2, MPO, MMP3, SLC6A15, CLK1, GLUL, HDAC3, MMP13, F10, PIM3, DPP8, NTRK1, PDE7B, CD81, PBRM1, F13A1, BCHE, EIF2AK3, OPRD1, GPR34, PTGER4, XPO1, PLA2G10, SLC6A3, TTL, MMP7, LCK, ADRB1, CHUK, MIF, TRAP1, TSPO, MAN2A1, UQCRB, ERAP1, KDM5A, MPI, CHRM3, SIRT3, FBP1, HDAC8, F2, HK2, ALPL, CDC45, PLCG1, IGFBP6, CA7, PPP1CA, ILK, CTSG, CA9, HEXB, EPHB3, CA12, ACACB, PRKCE, DYRK2, CYP1B1, TH, BRDT, CTSH, GABBR1, TNK2, CDK7, TNKS, SLC16A1, FAAH, KIT, C1R, LIPE, DYRK1B, HTR4, IDO1, NQO2, PIK3CB, ECE1, RORB, KCNN3, TRPM8, STS, SQLE, SCN1A, CTSD, GANAB, THRB, CBX8, HSD17B2, IGFBP4, MGLL, IGFBP5, EPHB4, DUSP1, CHRM2, PLA2G2A, KCNA5, ROCK1, HTR1A, TNKS2, RIPK2, SLC7A11, RARG, LGALS3, FABP4, KDM6B, LGALS8, IMPDH1, KCNH2, SERPINA6, FUCA2, SLC1A3, NOS2, ESR2, PTPN2, GPR39, CYP11B1, NQO1, HCRTR2, AKR1B10, HTR1F, DDO, CYP17A1, TERT, IGFBP2, CA6, MKNK2, LPAR1, OXTR, CDK1, GCGR, CYP1A1, CTRB1, AURKB, P2RX7, PDE11A, GCG, ENPP2, PYGL, CDC25A, PDE9A, PPP5C, APOB, CXCL8, PRKCZ, JAK2, CNR2, PPARD, RASGRP3, CSF1R, ATIC, LRRK2, HTR2B, TGFB1, CHRM1, ADRA2C, KDM4E, ATP1A1, DPP9, FGF1, HAO1, HIF1A, LPAR3, TK1, GAA, TOP2A, PNMT, AVPR1A, PLA2G1B, TGM1, EGFR, NAMPT, MEN1, CCR1, PLG, ADH4, GABRA1, NPC1L1, BACE1, GSTA1, ROCK2, ICAM1, ECE2, UTS2R, OAT, AGL, CDK2, TACR1, MYLK, HRH3, ST6GAL1, ABCG2, IL2, LAP3, NOX4, JAK1, MAPK13, CYP26B1, MAPK15, PLA2G2C, FUT7, HSP90B1, CBFB, AOC3, QTRT1, ADRA1B, TBXAS1, RAPGEF4, DAO, CCKBR, REN, GPBAR1, CBX7, GAPDH, LSS, MMP8, SLC5A4, SMO, ATAD2, PRKCH, ERAP2, CACNA1C, PIM1, UPP1, BRS3, LPAR6, PTAFR, MAP3K5, IGFBP3, NOTUM, PRKCQ, EPHA2, TNF, IRAK4, RELA, AMD1, CSNK1D, ADRA1A, ADH1B, BDKRB2, SNCA, MAP2K4, BAZ2A, PTGIR, CTSB, CYP19A1, MB, CHRNA3, PDE5A, MAPK11, MTOR, NFKB1, CYP27A1, MAP3K8, SPHK1, MC4R, ADORA3, PTPRCAP, CAPN1, PRKD1, NPY1R, PDE1C, TBK1, CCR8, HDAC1, PIK3CD, HSPA5, HSD11B1, MC1R, ADA, GRK1, BRAF, KCNN1, STAT3, PDGFRB, TUBB1, ROS1, GLA, CSNK1G1, INSR, TSHR, ASAH1, DUSP3, PITRM1, CCR5, PANK3, TACR3, SLC18A3, KDM3A, MAPKAPK5, FDFT1, PLA2G4A, GALR3, PIK3CA, HRH4, ESR1, DCTPP1, NPY5R, MLNR, PTK2, ABHD6, CA5A, CMA1, ADH1A, HTR6, PLK4, ERBB2, PAM, ADAMTS5, CYP26A1, PDCD4, NR1I2, CHRM4, MAPK12, SREBF2, IGF1R, PPARG, PLA2G7, MAP2, RGS4, MAP2K5, GRM2, IL1B, DAPK3, SLC27A1, CASR, MALT1, CA2, HK1, GLB1, TRPV1, ACHE, CYP2D6, RXRG, PTGES2, SGK1, FAP, F2R, HCK, EPHA5, CACNA2D1, ERN1, NAT1, PAK1, CNR1, NR3C2, PRKCG, AVPR2, CDC25C, GSTP1, AURKA, PPP1CC, CALCRL, SLC47A1, HSPA1A, PARP3, NR1H4, MANBA, EDNRB, ST3GAL1, ADRA2B, NR3C1, XDH, TUBB3, TDO2, TACR2, CTRC, MAPKAPK2, PRKD2, HSP90AA1, MAPT, NR1D1, DRD5, GRIA1, MMP12, MAPK1, DRD4, MAP2K7, ALOX5, OPRL1, HRH1, ALOX5AP, CHRNA7, BDKRB1, PLEC, BCL2A1, PTK2B, OGA, SLC5A7, FTO, LDHA, CA4, PSEN2, MAOA, RCE1, PIK3C2G, PDPK1, CASP1, PIM2, ADRA1D, MPEG1, SOAT2, PREP, ALOX15, AKR1A1, CDK6, LTB4R, DUT, ODC1, CD38, MAN1B1, MMP9, CSNK1A1, TLR7, MMP1, ADK, ADRB3, HTR3A, CAMK2D, PEPD, EDNRA, GABRR1, ELAVL1, ALDH1A1, CDK9, GNRHR, AR, PDE1A, DRD2, CDC7, CYP51A1, CTSV, CYP2A6, HCN1, MAP3K7, NR1H3, C5AR1, MCHR1, PARP2, VDAC2, KIF11, PPARA, STK33, AKR1C3, PTGS2, ATR, PTPN11, RARA, CTSK, JUN, BCL2L1, HCRTR1, PI4KB, PDE3B, PTPN1, AXL, PDE10A, NOS3, SCN9A, GRM1, SIRT2, SLC2A1, RPA1, P2RY10, CDK4, CA5B, STK17B, POLA1, SI, FPR1, HPGD, RBP4, EPHA4, GABRA5, NOD1, TAS2R31, PDK1, ALPG, PTPRF, CCR4, PHF8, AADAT, SELP, LIMK1, HRH2, EPHB2, PRMT3, SLC29A1, F3, PGR, HTR1E, VHL, BCAT2, CISD1, GHSR, SMARCA4, CFD, PDE4C, OXER1, CPT1A, LPAR5, SLC6A1, MC3R, PPP2R5A, PDE4D, AAK1, BIRC3, RARB, GCK, FGFR1, FGF2, JAK3, HMOX1, CSNK2A1, GSK3A, NTSR1, AHCY, CLK3, GSR, PPIA, GRIN2B, HPSE, BRD4, GFPT1, ALK, PTGER2, ABCC1, BHMT2, CALM1, HDAC4, CPA3, CA3, MAP2K1, TOP1, PRKDC, PPM1B, PIK3C3, CA1, SORT1, PTPN22, IGFBP1, CCR3, ATP12A, GSK3B, NEK1, PDE2A, PRSS1, CDK8, SIRT1, FABP5, MAP3K12, HSD17B3, CASP6, EPHX1, USP13, P2RY12, EP300, CEL, IL6, GBA2, MAPK3, AKT1, EPAS1, NUDT1, HSD3B1, LTA4H, SCN5A, SLC6A9, CACNA1G, XIAP, GBA1, SLC6A2, GUSB, SELE, PKN1, CHRM5, MME, HSP90AB1, ESRRA, PPP2CA, RORC, USP10, FKBP1A, AKR1C2, EBP, ESRRB, CSNK2A2, RPS6KA1, LNPEP, PON1, HTR7, CXCR3, CHRNA4, CBX4, MLX, METAP1, CPA1, PFKFB3, UGCG, MCL1, LGALS9, EGLN3, KDM4C, MAPK9, HMGCR, MTTP, EPHA7, MMP14, TPMT, SHH, FOLH1, ACE2, ADRA2A, GPR84, HTR2A, SLC1A1, PER2, MKNK1, HPRT1, NMUR2, CDK5, EPHB1, NUAK1, DPP7, RAD51, CASP3, EPHA3, GSTK1, EPHX2, ERBB4, BRD3, MTNR1B, IDH1, FYN, LYN, HSPA8, CETP, CACNA1H, SLCO1B1, CYP2C19, PRKACA, TYR, CRHR1, GRM4, ALDH3A1, ELANE, AGTR1, NR4A1, SLC6A4, PDGFRA, NOX1, SLC15A1, DCK, PKN2, ICMT, SOAT1, TLR4, ZAP70, F2RL1, GPR183, OGFRL1, GPR55, METAP2, PRKCA, IDE, ACP1, MTAP, NMT1, PYGM, GPR174, PTGS1, KDM5B, PNP, MAP3K14, TYRO3, SRD5A1, QDPR, FDPS, TTR, SLC18A2, GPR119, ENPP1, ENPEP, MAP4K4, MPG, TGM2, KDR, AKR1C1, COXFA4, HCAR2, RNPEP, ABAT, SMYD2, MGAM, CDA, KMO, LDLR, QPCT, CDK3, MTNR1A, XPNPEP2, HLCS, ABCB1, IKBKB, CTSC, CCR2, CYP24A1, GSTM2, MERTK, KCNMA1, PTGES, CASP7, NR1H2, FFAR1, CPB2, GANC, RPS6KA3, ADORA2B, TGFBR1, CTSA, KAT2B, SLC10A2, ADORA1, H1-0, KYNU, PRMT1, PTPRS, KCNK3, DRD1, HEXA, KCNQ1, HCN4, COMT, SRC, S1PR3, MET, ABL1, PRKCB, MDM2, ANPEP, BCL2, FEN1, GC, HSD17B1, CA13, G6PD, RPS6KB1, TKT, CTSS, HTT, GLO1, AKR1B1, ERCC5, FFAR4, SORD, PLAA, CREBBP, XPNPEP1, NR0B2, NLRP3, SLC33A1, GLI1, CPB1, KCNK2, BRD2, CYP2C9, HLA-DRB1, AURKC, CHEK1, PRMT6, MAPK8, PYGB, ADAM17, SLC22A12, BAD, MAPK10, SCD, NOS1, CTSE, PTPRC, ACE, KIF20A, IMPDH2, PTGER3, RBBP9, ADRB2, GRIK5, TBXA2R, BMP1, SLC22A6, CHKA, KDM4A, F2RL3, CYP27B1, IKBKE, TAAR1, HTR1B, KCNN2, CSNK1E, GRIA4, CA14, EHMT2, NFE2L2, DHFR, KDM2B, EPHB6, ADCY1, HTR5A, CYP11B2, FUCA1, PRCP, PARP1, FABP3, FADS1, EPHA8, SERPINE1, SLC7A5, ACLY, SLC8B1, THRA, TRPV4, WEE1, ITK, PTGDR2, HSD11B2, CTSL, KDM1A, YES1, DPP4, RET, TYK2

Column: IID3-14-e70625-s004.xlsx-Table3-PATRT
Genes (757): PLA2G1B, ADA, DYRK1B, PTGER4, XPNPEP1, TAAR1, GUSB, HDAC3, PDE4D, KDM5C, ESRRA, NR1I2, MMP13, NR1H3, KDM4E, DUSP3, DRD3, HRH1, GSK3B, CDC25B, CYP1A1, TBXA2R, ALPL, MMP1, HPSE, PDPK1, BRD3, PDE3A, EBP, POLA1, HTR2C, VCP, BCL2, SMYD2, LIPE, SLC6A1, ADRB1, HDAC6, PPP5C, PTK2, CHRNA4, KIT, EP300, SLC5A4, IKBKE, SLCO1B1, HRH3, FYN, RPS6KA1, NR1H2, PPP1CA, CHEK1, KIF11, ADRA1B, NFE2L2, MDM2, ADH1A, PAM, CHRM1, PFKFB3, PTGER1, HCRTR2, BCAT2, EGLN1, CTSH, BCL2A1, NQO2, PLAA, MEN1, CASR, PDCD4, ESR1, MPI, IL2, MAPKAPK2, HIF1A, MC1R, PTPN2, POLB, GRK2, LGALS3, PRSS1, TUBB1, CA7, PARP2, DRD1, GRIA1, ROCK2, HAO1, KDM4D, ACE, DPP8, SLC6A4, HSP90B1, PIK3CA, OAT, RXRA, AXL, CTSS, SLC7A5, PSEN1, PDE5A, TERT, PRMT1, F10, GRIN2B, AKR1B10, PGR, THRA, PDE1C, PRKCG, GABBR1, ADORA2B, IL6, PLA2G2A, GRIA2, DAO, PDE4C, GLO1, CYP11B1, USP10, CACNA1C, CYP2C9, CTSC, NOS3, PTAFR, CYP27A1, HEXB, CPT1A, G6PD, GABRA1, GSK3A, GSTA1, RET, PYGL, HRH2, CCR1, FAP, ALOX15, F2R, CYP1A2, HMGCR, FLT1, CCKBR, SERPINE1, LPAR5, ALPG, LGALS8, SELE, BRAF, CTSK, CD81, CA13, PREP, PRKDC, NUDT1, MAP3K8, VDR, ERN1, DRD5, PLK1, PRKCQ, FUT7, CALCRL, NTRK1, HPRT1, MKNK1, PRMT3, CDC45, CTSE, CDK2, CXCR2, PTPN1, FAAH, KCNA3, PTPRS, SLC33A1, ALDH2, GRIA4, CA5B, CDK5, CBR1, TTR, SIRT1, CNR1, MAP4K4, CASP6, AGTR1, EPHX1, GPBAR1, CAMK2D, CSNK1A1, TNKS, ESRRB, PHF8, HDAC4, KDM2A, ADRA2A, CYP2D6, PTGDR2, NR4A1, NR3C2, SLC5A7, LSS, MAP3K14, KAT2B, CPA3, RAF1, SIRT2, MAOA, PTPN11, NR0B2, AKT1, HTR2A, TOP1, CSK, PPP2R5A, SRC, NQO1, IGF1R, MGLL, HSD17B3, PLAU, MAP2K7, GDA, FGF2, KDM1A, OXER1, CA12, PDE9A, CPB2, KCNN2, LNPEP, HMOX1, HTR2B, PIK3CB, PTGS1, NOTUM, SLC5A1, TYMS, ADH1C, NOS1, LDHA, SLC6A9, CTSB, JAK1, HDAC2, SLC6A3, NR1H4, APP, PDE2A, PBRM1, SCN9A, GCGR, REN, TACR3, SERPINA6, ALOX5, SIRT3, ERAP2, UGT2B7, EPHA3, PDE8B, IKBKB, BACE1, GRK1, HDAC8, FOLH1, ST6GAL1, NPY5R, PRKCH, SLC22A6, OPRD1, AHR, MPG, GABRR1, PLA2G4A, MAPT, FTO, SOAT1, QPCT, PTGFR, DHCR7, CACNA2D1, FFAR1, CHRM5, RBP4, PPARA, TYRO3, ADRA1A, GAA, GPR119, DPP4, KCNK3, CA2, PYGB, PPP1CC, TRPV1, PLA2G7, JAK2, CDK9, TRPA1, CSNK1G1, AVPR1A, CEL, MPEG1, HCAR2, CDA, SIGMAR1, MAPK8, CLK1, ADRA2B, MALT1, ADK, OXTR, CA1, SREBF2, MAP3K7, BRD2, MAOB, ADORA2A, GFPT1, KCNK2, ACP1, CYP51A1, H1-0, EGLN3, DPP7, PPARG, SHH, LYN, ESR2, IDH1, OGA, CBX4, CXCR3, SORD, MCHR1, HCK, BHMT2, NAMPT, FABP3, PRKACA, PTGES, F2, LAP3, CYP26A1, MYLK, GLI1, YES1, PKN1, LTB4R, CACNA1B, FASN, KMO, BTK, PIM2, CA3, P2RX7, LGALS9, SCD, NMUR2, DDO, BCHE, NFKB1, FEN1, ADRB2, ZAP70, F2RL1, PTGDR, CISD1, TRPM8, RNPEP, ALK, CBX7, CYP19A1, ATP1A1, CALM1, CHRM3, ABCC1, NAAA, TACR2, KCNN3, S1PR1, LRRK2, AKR1B1, CCR2, LIMK2, TNF, NOS2, CDC7, FLT3, ALDH1A1, MAP2K1, CPA1, ERBB2, ANPEP, KDM4C, BIRC2, CYP2C19, RPS6KA3, F3, GRM2, TRPV4, MB, RORB, GBA1, HK1, FABP2, CTSV, NOX4, MAPK11, MTNR1A, CYP24A1, SLC29A1, ABCB1, CYP26B1, XPNPEP2, MAPK10, PARP1, PTGIR, IMPDH2, DRD2, ICMT, ROCK1, HLCS, TGFBR1, RORA, ICAM1, HDAC1, IRAK4, IL1B, BCL2L1, GLUL, ADCY1, PYGM, TGM2, HSD11B1, MAPK1, CDK8, MMP14, CTSL, CRHR1, THRB, ADH4, HSD17B2, MCL1, EGFR, EIF2AK3, TBK1, CNR2, KCNMA1, CHRM2, MMP2, UTS2R, EHMT2, TOP2A, CDK6, DPP9, CDK4, AOC3, PLK4, AKR1A1, CMA1, NAT1, RORC, MPO, GPR139, ADRB3, GSR, PTPN22, EPHX2, FDFT1, NEK2, CCR5, KCNJ1, TK1, TTK, MGAM, ACE2, GLRA1, MLX, FFAR4, VEGFA, PAOX, PDE7A, CASP1, COMT, ADRA2C, MET, ADRA1D, GSTM2, ODC1, FGFR1, ROS1, SLC1A3, HK2, ABL1, MTAP, CTRB1, JUN, JAK3, RHOA, PTGS2, PRKCE, PSMB5, FABP4, GCK, HRH4, HEXA, NOX1, KCNA5, AURKB, EPHB4, PRKCD, DYRK1A, SRD5A1, CYP11B2, BMP1, HPGD, GNRHR, CSNK2A1, ABAT, SLC5A2, BAD, SELP, BRD4, PTGER2, USP13, HSD11B2, CTSG, MTNR1B, PLEC, AKR1C2, MTOR, MAPK9, HTR5A, PDE4A, TYMP, PDE4B, SLC1A1, RBBP9, HTR1A, HTR4, CACNA1G, PPM1B, DNM1, SLC22A12, PDE3B, HTT, SMARCA4, SPHK2, KCNH2, HSD17B1, SLC27A1, HSP90AA1, HTR1D, PPARD, FGF1, ACHE, GCG, SLC15A1, CCR3, LIMK1, PRKCZ, HSPA8, MAPK3, CTSA, GHSR, LDHB, PABPC1, GSTP1, CES1, PAK1, CA4, SPHK1, SMO, ADH1B, ATAD2, CES2, CD38, NR3C1, ALOX12, FABP1, HTR6, ECE1, PRCP, GRIK5, TBXAS1, OPRL1, SRD5A2, MIF, TSPO, AKR1C1, CTSD, STS, NR1I3, CHRM4, TNKS2, PI4KB, ALDH3A1, PIN1, PTPRF, METAP1, CAPN1, MMP8, FBP1, FABP5, LGALS4, TLR9, ENPP2, ACLY, AMD1, SLC10A2, FUCA1, AVPR2, KYNU, CHRNA7, OPRM1, HSPA5, MAPKAPK5, ELANE, MAPK14, HTR7, NUAK1, CSNK1D, PIK3CD, OPRK1, DHFR, SLC18A2, AR, RXRG, RARG, GABRA5, PIM3, LCK, MME, ABHD6, PDGFRB, HSPA1A, CFD, PNMT, LTA4H, CHEK2, STAT3, SHBG, RELA, SI, CA5A, CXCL8, AKR1C3, GAPDH, ITK, S1PR3, MC3R, CASP3, CYP1B1, ACACB, SCN1A, CPB1, HRAS, PIK3C2B, TH, KCNN1, ADH7, GSTK1, MMP3, CYP17A1, TUBB3, CYP2A6, NTSR1, RARB, PRKCA, PTGER3, ERCC5, PTK2B, PPP2CA, DUSP1, PDK1, KDM4A, CACNA1H, RXRB, MMP7, BIRC3, WEE1, CA9, CCR8, HTR3A, ENPEP, MDM4, AURKA, SCN5A, MKNK2, PDE10A, ALOX5AP, CHUK, CDK1, RARA, SLC16A1, HLA-DRB1, HCRTR1, PIK3CG, MMP9, TDO2, PLG, SLC2A1, MC4R, KDM6B, HTR1B, TYR, LPAR6, MERTK, XDH, CA14, TYK2, ABCG2, TLR4, IDO1, PNP, PTPN6, ATP12A, GRM5, AGPAT2, SORT1, AHCY, RPS6KB1, MLNR, IMPDH1, CSF1R, TACR1, ADAM17, SLC6A2, EDNRB, CDC25A, INSR, XIAP, EDNRA, SLC18A3, MMP12, PIM1, CSNK2A2, CASP7, ADORA3, NPC1L1, KDR, TPMT, ADORA1, SQLE, DRD4, KDM3A, GRM1, PTPRC, SYK, GRM4, CA6, PEPD, HSP90AB1
